Paper: PMC7462281 (part 2 of 2)
Gene lists read by software from the paper's tables and supplementary files (Rummagene). Names were converted to human gene symbols, whatever the organism studied; row order is not kept.

Column: pgen.1008934.s005.xlsx-S1-Unnamed_2
Caption: **S1 Data**  Independent eQTL signals (Q-Value < 0.05).(XLSX)  Click here for additional data file
Genes (2031): A2M, A2ML1, AANAT, ABCA13, ABCC6, ABCC9, ABCF1, ABHD12, ABHD15, ABI3BP, ABITRAM, ABLIM3, ACAA2, ACACB, ACADM, ACADS, ACBD7, ACCS, ACER3, ACKR2, ACO1, ACOT1, ACOT8, ACOX3, ACP2, ACP6, ACSS3, ACTL6B, ACTMAP, ACTN2, ACTR3B, ACTR8, ADA2, ADAM15, ADAM17, ADAM33, ADAMTS18, ADAMTS5, ADAMTS6, ADAMTS7, ADARB2, ADAT1, ADGRD1, ADHFE1, ADK, ADM, ADPRH, ADPRHL1, ADRB1, AEN, AFG1L, AFMID, AGA, AGAP4, AGAP9, AGBL1, AGBL2, AGL, AGT, AGTPBP1, AGTR1, AIRIM, AK2, AK7, AK8, AK9, AKAP3, AKIRIN2, AKR1C1, AKR1C2, AKR1E2, AKTIP, ALCAM, ALDH16A1, ALDH1A2, ALDH2, ALDH3B1, ALDH7A1, ALDH8A1, ALDOC, ALG8, ALPK2, ALPL, ALS2CL, AMER3, AMH, AMPD3, ANKH, ANKLE2, ANKMY1, ANKMY2, ANKRD10, ANKRD18A, ANKRD27, ANKRD31, ANKRD36B, ANKRD37, ANKRD45, ANKRD6, ANKRD65, ANKS6, ANO1, ANO5, ANO7, ANXA4, ANXA5, AOAH, AOX1, AP1G1, AP2B1, AP3B2, AP3S2, APAF1, APC2, APIP, APOBEC3G, APOL4, APPL2, AQP3, AQP5, ARFGAP3, ARG2, ARHGAP1, ARHGAP10, ARHGAP11A, ARHGAP12, ARHGAP18, ARHGAP25, ARHGAP27, ARHGAP28, ARHGEF10, ARHGEF10L, ARHGEF16, ARHGEF33, ARHGEF35, ARHGEF5, ARHGEF7, ARL16, ARL17A, ARL17B, ARL6IP5, ARMH3, ARMH4, ARNT2, ARPC2, ARPC5L, ARPIN, ARPP21, ARRDC4, ARSJ, ARTN, AS3MT, ASAH2, ASAH2B, ASAP3, ASB13, ASCC3, ASNSD1, ASRGL1, ATAD1, ATAD3B, ATF6B, ATF7IP, ATG10, ATIC, ATL2, ATP13A4, ATP1A4, ATP23, ATP2B4, ATP2C1, ATP2C2, ATP5F1E, ATP5IF1, ATP5MC1, ATP5MC2, ATP6V0E2, ATP6V1E2, ATP8A1, ATXN7L1, ATXN7L3B, AURKC, AVEN, AVPR1A, AZGP1, B3GALNT2, B3GALT1, B3GALT5, BANK1, BARD1, BCAS3, BCKDHA, BEND4, BEND6, BEND7, BEST1, BIRC7, BKGD, BLTP3A, BMP3, BMPR1A, BNIP1, BNIP2, BOK, BOLA2-SMG1P6, BOLA3, BORCS5, BORCS7, BPHL, BROX, BRPF3, BSPH1, BSPRY, BTN2A1, BTN3A2, BTRC, C10orf143, C11orf98, C12orf60, C15orf40, C17orf100, C17orf75, C18orf54, C1QL4, C1QTNF1, C1orf115, C1orf141, C1orf174, C1orf226, C1orf50, C20orf203, C4A, C4orf33, C5AR1, C6orf136, C6orf163, C6orf62, C7, CA14, CABCOCO1, CABLES2, CABP5, CACHD1, CACNA1D, CACNG4, CACNG8, CALB2, CALM2, CALML4, CAMKV, CAMLG, CAPG, CAPS, CAPS2, CARD11, CARD19, CARD6, CARD8, CASP3, CASP7, CASP8, CAT, CATSPER2, CBLB, CBLN3, CBS, CC2D2A, CCAR2, CCDC110, CCDC122, CCDC127, CCDC136, CCDC154, CCDC163, CCDC169, CCDC170, CCDC171, CCDC174, CCDC30, CCDC32, CCDC40, CCDC57, CCDC66, CCDC68, CCDC81, CCDC82, CCK, CCN3, CCNL2, CCNO, CCZ1, CCZ1B, CD14, CD207, CD24, CD302, CD40, CD47, CD55, CD6, CD82, CD9, CDC25A, CDC25B, CDC26, CDC37L1, CDC42BPA, CDCA7, CDCA7L, CDHR3, CDK10, CDK3, CDK5RAP3, CDKL2, CDKN1B, CDKN2AIP, CDKN3, CDRT4, CENPE, CENPF, CENPP, CENPV, CEP104, CEP192, CEP85, CERCAM, CERS5, CES1, CFAP119, CFAP161, CFAP206, CFAP210, CFAP251, CFAP410, CFAP418, CFAP96, CFAP97, CFDP1, CHAF1A, CHFR, CHMP1A, CHMP2B, CHMP3, CHN2, CHPT1, CHRFAM7A, CHRNA3, CHRNB1, CHST15, CHST5, CHST8, CIAO3, CIART, CIB2, CIMIP2A, CIMIP6, CISD2, CKAP2, CKAP4, CLBA1, CLCC1, CLCNKB, CLDN10, CLDN3, CLEC18A, CLEC18B, CLEC18C, CLEC4F, CLHC1, CLIC5, CLMN, CLRN1, CLTCL1, CLUL1, CNGB3, CNIH1, CNIH3, CNKSR1, CNKSR3, CNMD, CNNM3, COA1, COG4, COL1A2, COL25A1, COL28A1, COL5A2, COL8A2, COLEC12, COLQ, COMMD10, CORO1B, CORO2B, CORO7, COX16, COX19, COX6B1, CPAP, CPE, CPNE1, CPNE2, CPNE8, CPSF1, CRACR2B, CREG1, CRHR1, CRYAA, CRYBG3, CRYM, CRYZ, CRYZL2P-SEC16B, CSGALNACT1, CSGALNACT2, CSNK1E, CSRP2, CSTB, CTAGE4, CTDNEP1, CTNNAL1, CTSC, CTSF, CTSH, CTSK, CTSS, CWC22, CWF19L1, CXCL14, CXXC4, CYB5A, CYB5R2, CYB5R5, CYBRD1, CYP17A1, CYP21A2, CYP2C8, CYP2D6, CYP2D7, CYP2E1, CYP2R1, CYP2W1, CYP46A1, CYP4F11, CYP4F12, CYP4V2, CYTH3, CZIB, D2HGDH, DAO, DAPK2, DBF4B, DCAKD, DCBLD2, DCDC2, DCHS1, DCLK3, DCST1, DCXR, DDHD1, DDO, DDT, DDTL, DDX10, DDX11, DDX42, DDX55, DDX59, DDX60, DDX60L, DECR2, DEF8, DEK, DEMA1, DENND10, DENND2A, DESI1, DGCR6, DGLUCY, DHCR7, DHFR, DHRS1, DHRS4L2, DHRS7B, DHX16, DIS3L, DISP1, DISP2, DISP3, DKK1, DLGAP2, DNA2, DNAAF3, DNAH17, DNAH6, DNAH9, DNAJC15, DNAJC18, DNAJC24, DNAJC6, DNALI1, DNER, DNLZ, DNMT3B, DNTTIP1, DOCK8, DOCK9, DOLPP1, DPEP1, DRC5, DRC8, DROSHA, DTD1, DTD2, DTYMK, DUSP14, DYNC2I1, DYNLT2B, DYNLT5, E2F3, E2F7, EBLN2, EBPL, ECE2, ECHDC3, ECI2, ECM1, EDN3, EED, EEF1AKMT2, EEF1AKMT3, EFCAB13, EFCAB6, EFHB, EFNB3, EHF, EIF2A, EIF2AK1, EIF2B2, EIF3C, EIF3CL, EIF4B, ELAPOR2, ELAVL1, ELMO3, ELP3, EMB, EMC4, EMCN, EME2, ENDOG, ENGASE, ENO3, ENOSF1, ENPP2, ENTPD5, EOGT, EPB41L4A, EPCAM, EPG5, EPHA10, EPHA3, EPHA8, EPN3, EPPK1, ERAP1, ERAP2, ERBB3, ERC1, ERCC2, ERCC3, ERGIC3, ERICH1, ERP27, ERP44, ERV3-1, ESPN, ETFDH, ETFRF1, ETNPPL, EXOC4, EXOG, EXOSC6, EXOSC8, EXPH5, EXT2, EXTL1, F11R, F13A1, F2R, F2RL1, FAAH, FADS1, FAHD1, FAM114A1, FAM149A, FAM153A, FAM174B, FAM184B, FAM187A, FAM193B, FAM20B, FAM221A, FAM228B, FAM241A, FAM47E, FAM47E-STBD1, FAN1, FBLL1, FBLN2, FBLN7, FBN2, FBP1, FBXL2, FBXO15, FBXO31, FBXO34, FBXO7, FECH, FES, FEV, FEZF1, FGF12, FGFBP3, FGFR4, FIGNL1, FILIP1, FIRRM, FKBP11, FKBP14, FKRP, FLACC1, FLNB, FLVCR1, FLYWCH1, FMNL2, FMO2, FN1, FN3KRP, FNDC9, FOLH1, FOXN2, FOXN4, FOXP2, FOXRED2, FRA10AC1, FREM2, FRMD3, FRRS1L, FRS3, FSD1L, FSIP2, FTCDNL1, FTO, FTSJ3, FUZ, FZD10, FZD6, GAA, GAB2, GABARAPL1, GABRA4, GABRA6, GABRR3, GADL1, GALNT13, GALNT16, GALR1, GARIN1A, GASK1A, GATC, GATD3, GBP1, GBP3, GBP4, GCDH, GCOM1, GDF9, GEMIN7, GET1, GFM1, GFM2, GFOD2, GFRA1, GGCX, GIPR, GLCCI1, GLE1, GLI4, GLIPR1L2, GLRX5, GLYCTK, GMFB, GMNN, GMPPA, GMPPB, GNGT2, GNL3, GNMT, GOLGA3, GOLGA6L10, GOLGA6L4, GOLGA6L9, GOLGA7B, GOLGA8B, GOLGA8H, GOLGA8K, GOLGA8N, GOLGA8O, GOLGA8R, GOLPH3L, GPATCH1, GPATCH2, GPATCH4, GPBP1, GPC5, GPLD1, GPR108, GPR135, GPR146, GPR27, GPR63, GPR83, GPRIN3, GRB14, GRIN2A, GRPEL1, GSDMD, GSDME, GSTM1, GSTM2, GSTM3, GSTM4, GSTM5, GSTO1, GSTO2, GSTP1, GSTT2B, GTF2H2, GTF2H2C, GTF2H4, GTF2H5, GTF2IRD2, GTPBP10, GUCA1C, GYS1, H2BC15, H3-7, H6PD, HACD1, HADH, HAGH, HAPLN3, HAUS1, HAUS4, HDDC2, HDHD3, HEATR3, HEBP2, HELB, HELZ2, HERC4, HERC6, HFE, HFM1, HIBCH, HIC1, HLA-A, HLA-C, HLA-DMA, HLA-DMB, HLA-DOA, HLA-DOB, HLA-DPA1, HLA-DPB1, HLA-DQA1, HLA-DQA2, HLA-DQB1, HLA-DRB1, HLA-DRB5, HLCS, HLTF, HMBS, HMGXB3, HMOX1, HNMT, HNRNPH1, HPS4, HRC, HSD17B1, HSD17B12, HSPB1, HSPB8, HSPG2, HYAL1, HYAL3, HYCC1, HYDIN, ID4, IDO1, IER3IP1, IFI27L1, IFI27L2, IFIT1, IFIT5, IFITM3, IFNLR1, IFT122, IFT38, IFT74, IGFL4, IGFLR1, IGHMBP2, IGSF5, IGSF9B, IHO1, IKBIP, IKBKB, IKZF2, IL17RA, IL20RA, IL22RA1, IMMT, INPP5B, INPP5E, INTS1, INTS4, INVS, IP6K3, IPCEF1, IPO8, IQCB1, IQCN, IQGAP1, IRAG2, IRAK1BP1, IRF3, IRF5, IRF6, ISL2, ITGA4, ITGA6, ITGA8, ITGB3BP, ITIH4, JAKMIP3, JPT1, KALRN, KANK4, KANSL1, KASH5, KBTBD12, KCNA4, KCNF1, KCNIP1, KCNIP2, KCNIP3, KCNJ10, KCNJ12, KCNJ5, KCNJ8, KCNK1, KCNK3, KCNMB4, KCNN4, KCTD10, KCTD12, KCTD8, KDELR2, KHDRBS2, KHK, KIAA0319, KIAA1671, KIF15, KIF16B, KIF25, KIF6, KIRREL1, KLHL14, KLHL27, KLHL31, KLHL42, KLHL7, KLK10, KLKB1, KLRG1, KNOP1, KNSTRN, KNTC1, KRT23, KRT39, KRT40, KTN1, KYAT3, L3HYPDH, LAMTOR3, LARS2, LAT, LBH, LBHD1, LCA5L, LCNL1, LCP1, LDAF1, LDAH, LDHAL6A, LEF1, LEFTY1, LEFTY2, LEKR1, LEPR, LHFPL6, LIAT1, LIG3, LIG4, LILRB3, LIN52, LINGO1, LINGO2, LIPT1, LMBRD1, LMNB1, LMO7, LMOD3, LONP1, LONP2, LONRF2, LPCAT2, LPIN1, LRBA, LRCH1, LRIT2, LRP2, LRPAP1, LRRC1, LRRC23, LRRC34, LRRC37A, LRRC37A2, LRRC4C, LRRC56, LRRC61, LRRC74B, LRRIQ3, LRRK2, LRRTM4, LRTM1, LRWD1, LSG1, LSM1, LSM8, LSMEM1, LTBP1, LTBP4, LTF, LXN, LY6G5C, LY6H, LYPD5, LYRM9, LYSMD4, LYZ, M6PR, MADCAM1, MAEA, MAEL, MAGI3, MAL2, MAML2, MAN2B2, MAP1B, MAP2K1, MAP2K5, MAP2K6, MAP3K20, MAP3K7CL, MAP4K1, MAPDA, MAPK10, MAPK13, MAPKAPK5, MARCHF8, MARK3, MASTL, MCC, MCFD2, MDH1B, MED15, MED17, MED23, MEIS3, MERTK, MESP2, METRNL, METTL16, METTL18, METTL22, METTL2B, METTL8, MFAP5, MFN1, MGARP, MGMT, MGRN1, MGST3, MICA, MICU1, MIMS2, MINDY4B, MIOS, MIPEP, MIS12, MITD1, MKRN2, MLLT6, MMD, MMP16, MMP17, MMP2, MMP24OS, MMRN1, MMUT, MNDA, MOCOS, MOK, MON1B, MORN4, MOV10L1, MPHOSPH6, MPHOSPH9, MPP7, MPPED2, MRE11, MRFAP1L1, MRI1, MRLN, MRM2, MRNIP, MRPL10, MRPL14, MRPL15, MRPL21, MRPL23, MRPL34, MRPL43, MRPL48, MRPS10, MRPS9, MS4A14, MS4A7, MSH3, MSL1, MSRA, MT1E, MT1X, MTCL1, MTERF4, MTFR1L, MTG1, MTG2, MTHFD1, MTMR2, MTMR7, MTNAP1, MTO1, MTRES1, MTREX, MTRF1L, MTTP, MUC20, MXRA7, MYH11, MYH15, MYLK4, MYO15A, MYO15B, MYO1D, MYO1H, MYO5C, MYOF, MYOM2, MYPN, MYPOP, MYZAP, NAAA, NAALAD2, NAGA, NAIP, NANOS1, NAPB, NAPRT, NARS2, NAT16, NAXE, NBL1, NBPF1, NBPF11, NBPF26, NBPF3, NBPF8, NCAPG2, NCAPH, NCMAP, NDNF, NDRG1, NDUFA10, NDUFA6, NDUFA7, NDUFAF4, NDUFAF7, NDUFB5, NDUFV1, NDUFV3, NEB, NECAB2, NEDD4, NEIL2, NEK11, NEK4, NEK5, NELFCD, NEMP1, NFX1, NHLH2, NICN1, NIPAL1, NIPSNAP1, NIPSNAP2, NLRP2, NME4, NME5, NME6, NMRK1, NMT1, NMT2, NMUR1, NOA1, NOC3L, NOM1, NOMO3, NOS2, NOSTRIN, NPC1, NPFFR2, NPHP3, NPHS1, NPIPA1, NPIPA2, NPIPA3, NPIPA5, NPIPB12, NPIPB13, NPIPB2, NPIPB3, NPLOC4, NPNT, NPR3, NPRL3, NPVF, NPY1R, NQO2, NRBF2, NRG4, NRIP3, NRM, NRSN1, NSA2, NSUN2, NSUN4, NSUN6, NT5C3B, NT5DC3, NTAQ1, NTN4, NTN5, NTRK1, NUDT13, NUDT2, NUP107, NUP210, NUP42, NUP85, NUP88, NUSAP1, NUTM2A, NUTM2B, NUTM2E, OAF, OCEL1, OCLN, ODF2, OLFML2B, ONECUT1, OPRD1, OR2I1, OR2L13, OR2L2, OR7D2, ORMDL1, OSCP1, OSGEP, OSGIN2, OTUB2, OTUD3, OVCH2, OXTR, P2RX7, P2RY1, PA2G4, PAAF1, PACRG, PACRGL, PADI2, PAFAH2, PAH, PAK6, PALMD, PANX1, PAPOLA, PAQR3, PAQR6, PAQR8, PAQR9, PARD6G, PARVB, PASK, PAX8, PCDHA10, PCDHA11, PCDHA12, PCDHA13, PCDHA8, PCDHA9, PCDHB11, PCDHB16, PCDHB8, PCDHGA1, PCDHGA6, PCDHGB2, PCDHGB4, PCGF3, PCM1, PCMTD1, PCOLCE, PCOLCE2, PCP4, PCSK4, PDCD11, PDCD6, PDCD6IP, PDCD7, PDE1A, PDE2A, PDE5A, PDZD2, PDZD8, PDZRN4, PEBP4, PELI1, PEPD, PEX11A, PEX2, PEX5, PEX6, PEX7, PGGHG, PGM5, PGR, PHACTR4, PHLDB2, PHLDB3, PHYH, PI4K2B, PIGN, PIGS, PIGZ, PIK3R3, PILRA, PILRB, PITRM1, PIWIL2, PKD1L1, PKD2, PKDCC, PKHD1, PKP1, PLA2G6, PLAAT1, PLBD1, PLEKHH1, PLGLB1, PLGLB2, PLIN1, PLLP, PLPP2, PLSCR1, PLSCR4, PLXDC2, PLXNB2, PMS2, PNMA1, PNMA8A, PNPLA7, PNRC2, POC1B, PODXL2, POFUT2, POGLUT3, POGZ, POLE3, POLI, POLM, POLR1A, POLR1B, POLR1E, POLR2D, POLR2I, POMZP3, PPARA, PPIC, PPIE, PPIL3, PPM1M, PPP1R21, PPP1R3B, PPP1R3G, PPP2R5A, PPP3CC, PPP4R1, PRDM6, PRELID3A, PRH1, PRIMPOL, PRKCQ, PRLHR, PRMT2IP, PRMT6, PRMT7, PROCA1, PRODH, PROSER1, PRPH2, PRPSAP1, PRPSAP2, PRR11, PRR4, PRR5L, PRSS12, PRXL2A, PRXL2B, PSAT1, PSD, PTAFR, PTCD1, PTDSS2, PTGFR, PTGIS, PTGR1, PTGR2, PTGS1, PTK2, PTK2B, PTPN18, PTPN3, PTPRF, PTPRJ, PTPRR, PUS10, PWP2, PXDC1, PXK, PYROXD2, QDPR, QPCT, QRICH2, QRSL1, QTGAL, RAB17, RAB27A, RAB38, RAB3IP, RAB40B, RABGEF1, RAD17, RAD50, RAF1, RALGAPA1, RAP2B, RARRES1, RASA3, RASA4B, RASGEF1C, RASL10A, RBBP4, RBFA, RBL2, RBM18, RBM20, RBM6, RBP1, RBPMS2, RCAN3, RCBTB1, RCCD1, RECQL, RECQL4, REELD1, REEP1, REST, RET, RETSAT, RFC4, RFLNB, RFT1, RGMA, RGPD1, RGPD3, RGPD4, RGPD8, RGR, RGS14, RGS6, RHCE, RHOBTB1, RHOBTB3, RHOD, RIIAD1, RILPL2, RIMS1, RIPK2, RLBP1, RMDN2, RNASE3, RNASEH2B, RNASEL, RNF144A, RNF182, RNF183, RNF19A, RNF212, RNF39, RNLS, RNPEP, RP9, RPA2, RPH3AL, RPL12, RPL26L1, RPL35, RPL36AL, RPL37, RPL9, RPN1, RPS18, RPS20, RPS23, RPS26, RPS3, RPS7, RPS9, RRAGA, RRAGD, RRN3, RRP1B, RRP7A, RSPH1, RSPH14, RSPO4, RSU1, RTN1, RTRAF, RWDD2B, RYR1, S100A10, S100B, SAAL1, SACK1F, SALL1, SALL4, SAMD12, SATB2, SAXO2, SAYSD1, SCART1, SCG2, SCG3, SCIN, SCN5A, SCN9A, SCP2, SCRG1, SCRN2, SDC2, SDCCAG8, SDHAF4, SDHC, SDSL, SEC14L3, SEC14L4, SEC14L6, SEC23B, SEC63, SEMA3A, SEMA3C, SEMA3E, SENP7, SERF1A, SERF1B, SERPINA3, SERPINB6, SERPINF1, SERPINF2, SESN1, SETD1A, SETD4, SETD9, SF3B5, SFMBT2, SFRP4, SFXN4, SGMS1, SH2B2, SH2B3, SH2D2A, SH3BGR, SH3PXD2B, SH3RF3, SHISAL1, SHLD3, SHPK, SHROOM3, SIK1, SIRAL2, SIRPB1, SIX2, SKA2, SKIC2, SKOR1, SLA, SLC10A4, SLC12A4, SLC13A2, SLC15A3, SLC1A4, SLC22A15, SLC22A5, SLC25A16, SLC25A20, SLC25A25, SLC25A26, SLC25A27, SLC25A34, SLC25A38, SLC25A39, SLC25A41, SLC25A51, SLC27A6, SLC2A14, SLC2A9, SLC35E2B, SLC35E4, SLC35F2, SLC35F4, SLC35F6, SLC35G1, SLC41A1, SLC44A3, SLC46A1, SLC46A3, SLC47A1, SLC4A10, SLC4A3, SLC5A6, SLC66A2, SLC68A1, SLC71A2, SLC7A10, SLC7A9, SLC9A2, SLC9D1, SLCO5A1, SLFN5, SLIRP, SLIT3, SLMAP, SLN, SLX9, SMARCA5, SMARCAD1, SMC2, SMCO4, SMDT1, SMG5, SMIM19, SMIM20, SMIM36, SMIM38, SMIM8, SMN2, SMU1, SNAP29, SNAPC1, SNAPC5, SNORC, SNRNP25, SNRPD2, SNX19, SNX21, SNX24, SNX25, SNX32, SOHLH2, SORT1, SOX15, SOX5, SP1, SPAG7, SPAG8, SPARC, SPATA20, SPATA6L, SPATC1L, SPC25, SPDYE18, SPEM2, SPMIP5, SPMIP8, SPPL3, SPSB2, SRD5A3, SRGAP2C, SRI, SRL, SRR, SRSF9, SSC5D, SSH2, SSTR1, ST3GAL4, ST6GAL2, ST6GALNAC2, ST7L, STAG3, STAP2, STARD3, STARD4, STEAP1, STEAP2, STIMATE-MUSTN1, STK17A, STK32C, STK33, STK39, STON1-GTF2A1L, STOX1, STRC, STT3A, STXBP3, STXBP4, STYXL1, SULF2, SULT1A1, SULT1A4, SUMF1, SUOX, SURF1, SURF6, SUSD1, SUSD5, SVBP, SVIP, SYBU, SYCE1, SYCE1L, SYCP2L, SYN2, SYNDIG1L, SYNE2, SYNJ1, SYT10, SYT17, SYTL2, TAB1, TACC3, TADA1, TAF12, TAF1A, TAF1C, TAF1L, TAGLN, TAGLN2, TAMM41, TAOK2, TAP2, TAPT1, TAS2R14, TAS2R4, TAX1BP1, TBC1D2, TBC1D3, TBC1D3C, TBC1D3D, TBC1D3L, TBCD, TBCK, TBX6, TC2N, TCEA3, TCERG1L, TCF19, TCF7, TCFL5, TCP10L, TCTN2, TCTN3, TDP1, TDRD3, TDRD5, TDRD6, TDRD9, TEAD3, TEKT3, TEN1, TERF2, TESMIN, TEX14, TFAM, TFB1M, TFPI, TFR2, TGM1, THBS2, THG1L, THNSL2, THOC3, TIGAR, TIGD6, TIMM23B, TIPIN, TIPRL, TJP2, TLCD3B, TLR1, TM2D3, TMBIM4, TMBIM6, TMC4, TMC7, TMEM116, TMEM132B, TMEM135, TMEM176A, TMEM18, TMEM186, TMEM216, TMEM220, TMEM229B, TMEM231, TMEM242, TMEM244, TMEM245, TMEM248, TMEM268, TMEM50B, TMEM71, TMEM80, TMEM9, TMIE, TMT1B, TMTC4, TMX1, TNFAIP2, TNFRSF13C, TNNI3K, TNNT2, TOGARAM2, TOMM6, TOMM7, TOP3A, TOP6BL, TOR1A, TPGS2, TPH1, TPM2, TPM4, TPMT, TPPP, TPST2, TRAF1, TRAIP, TRAK2, TRAP1, TRAPPC12, TRAPPC4, TRDMT1, TRDN, TRIB2, TRIB3, TRIM22, TRIM26, TRIM35, TRIM4, TRIM58, TRIM65, TRIM66, TRIT1, TRMT10B, TRMT61B, TRMT9B, TRPC6, TRPM1, TRPV2, TRPV3, TRUB1, TSC22D2, TSFM, TSGA10, TSPAN10, TSPAN11, TSPAN12, TSPAN2, TSPEAR, TSPYL5, TSTD1, TSTD3P, TTC12, TTC23, TTC3, TTC31, TTC34, TTC38, TTC9, TTF2, TTK, TTL, TTLL11, TTLL12, TTLL6, TUBA1C, TUBG2, TUBGCP4, TULP1, TULP3, TULP4, TUT4, TVP23B, TVP23C, TVP23C-CDRT4, TXLNB, TYMS, TYW1, TYW1B, U2AF1, U2AF1L4, UAP1L1, UBAC1, UBXN2B, UCP2, UFSP2, UGDH, UGT3A1, ULK2, ULK4, UPK3BL1, UQCR10, UROS, USP30, USP40, USP44, USP5, USP53, USP6, UTP4, UVSSA, VAMP2, VAMP5, VAPB, VARS2, VAV2, VAV3, VCAM1, VCF1, VCPKMT, VGLL3, VIPAS39, VIPR2, VMAC, VN1R1, VPREB3, VPS11, VPS35, VPS36, VPS37C, VPS53, VPS8, VRK3, VSX1, VTI1B, VWC2, WAPL, WARS2, WASHC1, WASHC2A, WASHC2C, WASHC4, WBP2NL, WDCP, WDR11, WDR18, WDR41, WDR5, WDR55, WDR5B, WDR72, WDR86, WDR93, WDR97, WDSUB1, WFDC10B, WFDC3, WFIKKN1, WIPI1, WNK4, WNT10A, WNT3, WNT5A, WRNIP1, WWC1, XKR4, XKR9, XPC, XRCC1, XRCC2, XRRA1, XYLB, YBEY, YBX3, YEATS2, YJEFN3, YKT6, YWHAH, YWHAZ, ZBTB38, ZC3H13, ZCWPW1, ZDHHC11, ZDHHC11B, ZDHHC21, ZDHHC24, ZDHHC6, ZFP1, ZFP14, ZFP69, ZFYVE19, ZKSCAN1, ZMYND12, ZNF100, ZNF107, ZNF124, ZNF132, ZNF135, ZNF146, ZNF155, ZNF177, ZNF181, ZNF19, ZNF208, ZNF232, ZNF233, ZNF257, ZNF266, ZNF268, ZNF286A, ZNF320, ZNF333, ZNF34, ZNF385B, ZNF385D, ZNF391, ZNF404, ZNF417, ZNF419, ZNF425, ZNF438, ZNF441, ZNF497, ZNF500, ZNF514, ZNF519, ZNF525, ZNF528, ZNF529, ZNF534, ZNF548, ZNF559, ZNF577, ZNF584, ZNF585B, ZNF587, ZNF589, ZNF597, ZNF600, ZNF608, ZNF613, ZNF626, ZNF641, ZNF660, ZNF669, ZNF682, ZNF713, ZNF717, ZNF718, ZNF738, ZNF761, ZNF765, ZNF77, ZNF777, ZNF786, ZNF83, ZNF880, ZNF891, ZNG1A, ZNG1B, ZNG1E, ZP3, ZSCAN16, ZSCAN18, ZSCAN21, ZSCAN23, ZSCAN26, ZSCAN31, ZWINT, ZXDC
